Source: Rummagene, which extracts columns of genes from supplementary tables. Genes are given as human symbols even where the study used another organism, and not in the table's order.

Genes (6): CRP GAPDH HPRT1 IL6 MMP9 TIMP1
Column: 9185934.f1.docx-0-Name_of_gene; DM2017-9185934.nxml--Name_of_gene
Caption: Supplementary Table 5. List of used primers sequences (more detailed version of sequences)

Paper: PMC5660829
